Paper: PMC9091985
Source: Rummagene, which extracts columns of genes from supplementary tables. Genes are given as human symbols even where the study used another organism, and not in the table's order.

Column: CTM2-12-e838-s001.docx-0-Non_expressed_proteins
Caption: Supporting Material  Click here for additional data file
Genes (68): METAP1 SIRT5 RASSF2 PPM1B CLEC1A ATP6AP2 RARRES1 FES CRH MAGED1 ICA1 CD28 IFNLR1 PIK3AP1 PXN IRAK4 NGF DGKZ ANGPT2 FCRL3 CXCL12 ERBIN ANXA4 FKBP4 RRM2B KIR3DL1 SH2D1A CLEC6A CNTN2 CA13 ENTPD2 EDIL3 EGLN1 TREM1 ADGRG1 APEX1 IL33 LIF NF2 GALNT3 ARTN KPNA1 EIF5A NRTN STXBP3 MVK RCOR1 PSMA1 CA12 COMT ITGB1BP1 IL2 TRAF2 BIRC2 PON2 TANK LY75 PDP1 QDPR CSNK1D ALDH3A1 RIGI CLSPN NUB1 NCF2 NOS3 GDNF IL12RB1

Column: CTM2-12-e838-s001.docx-0-Non_expressed_proteins_1
Caption: Supporting Material  Click here for additional data file
Genes (70): TSLP CNTNAP2 PRKAB1 SH2B3 RASA1 SRPK2 REG4 FOSB AIFM1 CES2 NTF4 WAS ARNT PLXNA4 S100P PADI2 NBN TRIM21 IL20RA VASH1 SMAD1 MAEA AGR2 SULT1A1 EPO DPP10 IL5 IRAK1 PPP1R9B TNNI3 SIRT2 KLK10 NFATC3 MAP4K5 LAG3 DAPP1 ITGB7 IL2RB IL10RA FGF2 LRP1 FGR PDCD1 CLSTN2 TIGAR JUN PRKRA GALNT10 LTA4H ITM2A IL4 USP8 ANGPTL1 PSIP1 HPGDS CCL7 INPPL1 TRIM5 PRDX3 PRKCQ FABP9 IL10 IL17A SERPINA9 IRF9 BTC DPP6 ENPP7 CANT1 IL13

Column: CTM2-12-e838-s001.docx-1-Expressed_proteins
Caption: Supporting Material  Click here for additional data file
Genes (210): NOMO1 MASP1 MILR1 THOP1 DCTN1 LHB AXIN1 CCL8 ST3GAL1 ZBTB16 METRNL CCL19 ANGPTL7 CD6 CXCL5 BAMBI NUCB2 GLRX AMN CCL25 GAL NPPC APLP1 ANXA11 CXADR RTN4R GHRL CTSO ENTPD5 ALDH1A1 CLEC4C CAPG NPDC1 TYMP FCRL6 CD2AP DIABLO EGFL7 TXNDC5 LIFR FAM3C CD164 STX8 NPTXR CCDC80 IL10RB TFF2 FXYD5 HDGF LILRA5 CLUL1 GLB1 CTSH CDSN TOP2B TYRO3 FKBP1B HNMT ADA CXCL11 PTN ENO2 CHRDL2 FBP1 NTF3 CD79B CLEC5A ITGB6 TINAGL1 PRDX5 SUMF2 SOST FGF19 PLIN1 AREG CCL13 CXCL10 CXCL8 YES1 KITLG SEMA3F VCAN CCL20 FCRL1 TNFSF12 SERPINB8 CD274 PTK7 ADGRG2 LTA TSHB LAT2 SLAMF1 TPSAB1 BANK1 LAMP3 MEP1B CCL11 ACP6 HEXIM1 VEGFA TNFSF10 DNER STC1 IL6 NADK CCL23 PVALB ADGRE2 CXCL1 CD1C CSF1 ENAH S100A12 CA14 BACH1 TNFRSF11B CDH2 DFFA ITGA11 ROR1 MCFD2 CD8A CDHR5 BAG6 CX3CL1 TNF KLRD1 HAVCR1 LRP11 BTN3A2 PPP1R2 SSC4D CLEC7A CLEC4D CCL2 CXCL6 BID EIF4G1 CRKL CALCA TNFRSF9 SIGLEC7 PILRB DCBLD2 TGFA ARG1 CDCP1 PAG1 KRT19 IL7 SNAP23 SIT1 DSG4 AHCY CLEC4G CD244 CCL3 CXCL9 PRDX1 IGFBPL1 SDC4 LILRB4 PLXDC1 MGMT MAX ENTPD6 IL12B PGF OSM HCLS1 CD40 EDAR HGF TMPRSS15 CD83 RNASE3 SPRY2 CD5 PDGFC TNFSF14 CCL28 FAM3B CLEC4A ITGA6 IFNG CLMP CST5 FOXO1 CKAP4 HSD11B1 NQO2 CALR NECTIN2 CCL4 KYAT1 DAB2 PTH1R MMP10 STAMBP GRAP2 DDC NCR1 LRIG1 TNFSF11 DPP7 IL18 SERPINB6 PTPRJ IL17C

Column: CTM2-12-e838-s001.docx-3-Matching_proteins_in_your_network; CTM2-12-e838-s001.docx-3-Matching_proteins_in_your_network_1
Caption: Supporting Material  Click here for additional data file
Genes (9): HGF AREG CALCA NPPC ENTPD6 PGF IFNG ROR1 VCAN

Column: CTM2-12-e838-s001.docx-4-Target
Caption: Supporting Material  Click here for additional data file
Genes (11): CD40 VCAN TNFRSF9 AREG HGF CALCA EGFL7 NPPC ROR1 PTK7 CAPG
